Source: Rummagene, which extracts columns of genes from supplementary tables. Genes are given as human symbols even where the study used another organism, and not in the table's order.

Genes (46): A2M ABCA7 ABCD1 ACE ADAM10 ADAMTS1 APOE APP ATXN2 BIN1 CALHM1 CASS4 CD2AP CD33 CHMP2B CLU EPHA1 FERMT2 GRN GSN HFE HSPA9 INPP5D IQCK ITSN1 LRRK2 MPO MS4A2 MS4A6A NME8 PICALM PLD3 PRNP PSEN1 PSEN2 PTK2B SERPINA3 SLC24A4 SLC6A4 SORL1 SQSTM1 TBK1 UNC13C VCP WWOX ZCWPW1
Column: TRA-26-e70009-s001.xlsx-Cherry-pick_siRNA_Library_Plate-Unnamed_3

Paper: PMC12093449
